Gene lists read by software from the paper's tables and supplementary files (Rummagene). Names were converted to human gene symbols, whatever the organism studied; row order is not kept.

Genes (14): FAU, HTR1E, RPS17, RPS18, RPS19, RPS20, RPS21, RPS23, RPS24, RPS25, RPS26, RPS27, RPS28, RPS29
Column: pmed.1004418.s002.pdf-2-S16

Paper: PMC11319042
